Paper: PMC3756075
Source: Rummagene, which extracts columns of genes from supplementary tables. Genes are given as human symbols even where the study used another organism, and not in the table's order.

Column: pone.0072438.s005.docx-0-Gene
Caption: III First-Strand Synthesis SuperMix (Invitrogen). The primer sequences and PCR conditions are described in **Table S1**  Primer sequences and PCR conditions.(DOCX)  Click here for additional data file
Genes (6): BMI1, GAPDH, ITGA6, NANOG, POU5F1, SOX2
